Paper: PMC10348687
Gene lists read by software from the paper's tables and supplementary files (Rummagene). Names were converted to human gene symbols, whatever the organism studied; row order is not kept.

Column: fphar-14-1206136.pdf-2-Gene_symbol
Genes (9): SCN10A SCN11A SCN1A SCN2A SCN3A SCN4A SCN5A SCN8A SCN9A

Column: fphar-14-1206136.pdf-6-Expressed_VGSCs_α_subunit
Genes (6): SCN1A SCN2A SCN3A SCN4A SCN5A SCN8A
